Paper: PMC7299696
Gene lists read by software from the paper's tables and supplementary files (Rummagene). Names were converted to human gene symbols, whatever the organism studied; row order is not kept.

Column: JCMM-24-7072-s003.xlsx-Primers_for_qPCR-Table_S2A_Primers_for_realtime_PCR
Caption: Table S2  Click here for additional data file
Genes (28): ALPL, ANGPT4, APOL1, ARID5A, C5AR1, CEBPD, CXCL8, CYP24A1, DUSP2, GADD45B, GPRC5A, HLA-DQB1, IGFL2, IL1B, IL32, IRF1, JUN, JUNB, NR4A2, PRDM1, RGS1, RUNX1, SLAMF7, SRGN, TNC, TRIM22, ZBP1, ZFP36
